Gene lists read by software from the paper's tables and supplementary files (Rummagene). Names were converted to human gene symbols, whatever the organism studied; row order is not kept.

Genes (12): BAG3 DES DSP FLNC LMNA MYH7 PLN RBM20 SCN5A TNNC1 TNNT2 TTN
Column: fcvm-12-1717936.nxml-Table_1-Gene_symbol

Paper: PMC12862475
